Gene lists read by software from the paper's tables and supplementary files (Rummagene). Names were converted to human gene symbols, whatever the organism studied; row order is not kept.

Genes (81): IRF1 LEF1 NFKB1 TCF12 POU2F1 KMT2A ZHX3 UHRF1 NFATC2 SREBF2 PTTG1 E2F5 ARID5B JUN MEIS1 NFIL3 RREB1 SMAD2 MEF2C CNBP TEF MAZ BPTF HBP1 IRF2 MYB NFE2L1 FOSL2 ARNT NFYA IRF4 TGIF1 CBFB REL KLF9 FOXP1 PATZ1 BACH2 IKZF2 CTCF NCOR1 RUNX2 ABL1 ATF4 JUND CREB1 IKZF1 RBPJ SMAD4 ELF1 FOXJ3 RUNX1 ZNF143 GTF2A1 CEBPA SMAD1 HMGB2 LMO2 PAX6 HOXA9 IRF8 PAX5 MEF2A HIVEP2 BCL6 IRX5 YY1 NFATC3 STAT1 EGR1 MYC FLI1 FOXO3 CLOCK PIAS2 ETS2 BHLHE41 NR3C1 ZNF148 EBF1 GTF2I
Column: supp_gr.268490.120_Supplemental_Data_S1.xlsx-KMT2A-AFF1_GRN_edges-Unnamed_1
Caption: Supplemental Material

Genes (148): CREB1 SPI1 TCF7 NFKB1 RBPJ EGR1 RUNX2 UBTF MEIS1 STAT5B SMAD3 SMAD4 NFKBIA E2F4 IRX3 MLLT3 FOSL2 NFATC1 SNAI1 E2F3 GABPA NFE2L1 NFKB2 NFE2 JUND SMAD7 CEBPB TFAP2A HMGB2 MAFB STAT1 JUN ELF1 CEBPG RUNX1 MXD3 HIVEP1 ATF5 ATF2 LEF1 ETS1 IRX5 NFYA VDR MYC BACH2 SOX5 NKX3-1 CEBPA STAT4 ID1 HNRNPK NCOR2 HEY1 FLI1 SP1 NFATC3 TCF3 KLF9 ERF NRAS GTF2A1 CBFB SMARCA5 ZBTB6 IKZF2 CTCF ARID5B BMAL1 SP3 MZF1 SPIB LMO2 NFATC2 SMARCA4 IRF7 HDAC2 MNT BACH1 IKZF1 GATA4 RREB1 TEAD1 NOTCH1 RXRA HBP1 HMGB3 BPTF WT1 STAT5A SNAI3 HIVEP2 BHLHE40 FOXO1 NFYB PARP1 STAT2 NR4A1 HIC1 BCL6 HSF2 ZBTB18 GFI1 UHRF1 E2F6 TP53BP1 ADNP SMAD5 FOXO3 NR1H3 BHLHE41 TCFL5 TCF12 SKIL BMI1 HEY2 EGR3 MXI1 FOXP1 CNBP STAT6 ATF3 ELF4 NRF1 TCF4 USF1 MEF2C SRF PAX6 MYOD1 RUNX3 ELF2 SREBF1 MYBL2 ZIC2 GATA3 MYOG REL YY1 MAZ ETS2 HMGA2 TCF7L2 HOXA10 E2F1 NR3C1 KMT2A MYB
Column: supp_gr.268490.120_Supplemental_Data_S1.xlsx-RUNX1_GRN_edges-Unnamed_1
Caption: Supplemental Material

Genes (640): ACTR3 CMTM7 NFYA STIL H3C3 METAP1 CACNB3 HOPX EVI2B RGS1 DPYSL3 FEM1B IGFBP7 BAZ1B GDF11 UBR7 IRAG2 TPST1 ZFYVE16 KLF9 SGMS1 RCBTB2 PALLD GCNT1 STXBP5 UHRF1 CIITA RBPJ ZFPM2 MCL1 HTR1F ARID5A AKR1A1 SLC19A2 PTPRG TBC1D9 CCPG1 GPR63 CLASP2 GPATCH2L CLEC2D HADH HMGCS1 LRRC1 LAMC1 ARL6IP5 INO80C JAK2 IKZF1 REL DYRK2 BCAS4 TBC1D4 LDLRAD4 ZNRF2 CAMSAP2 RSL24D1 RAP2A PHIP PPM1F CXXC5 PPP1R15B ASPH RPS6KA2 ZBTB10 SIAH2 CLIC4 ARID5B CAMK1D KCTD12 CEP78 COA6 ZFYVE9 TPBG TBK1 ZNF486 IRAK2 FCHSD2 EPRS1 CENPL SCIMP ERAP1 ATP5MC3 LAMP5 B4GALT1 MEIS1 AVEN AFF3 ZDBF2 TUBGCP5 DSCC1 PRICKLE1 TPD52 HSPD1 RANBP9 SLC1A3 APBA1 QNG1 WDFY4 REEP3 EXO5 ZSWIM6 SNTB1 METTL16 MACIR SNX30 ACTN1 SPN BARD1 PTGER4 QKI HSH2D FHL1 PDE7A SLC38A2 ZNF367 ITGB7 CD47 DDIT4 KIF13A GMNN EMB ECI2 GINS1 BRIP1 SCCPDH CLTC SMIM14 TICRR FMNL2 TMEM245 GUCY1A1 H2BC5 NLRP3 FOXP2 CNST STC2 TOP2A PIP4K2A BACH2 ZNF395 MAPK14 DENND5A INPP5F SEMA3A MYO1B PHC2 HK1 HMGB2 PHF21A SYK TRA2B PKD2 CRELD2 SANBR CCNA2 BID MGAT4A DUT SPRED2 ASF1A SLC3A2 RREB1 LEF1 KIF21A PELI2 GPT2 UBASH3B TXK SOX7 RESF1 DSE GNB4 ZCCHC8 CCNB1 PBX3 ZC3H12C ITPKB USP43 SOWAHD ARHGEF12 ZC3HAV1 MELK AK4 TTC39C XPOT SLA CXCR4 CLCN4 AP4B1 RELT ADIPOR2 TSPAN14 KCTD3 SLC7A5 B3GALNT2 VPREB1 HS2ST1 TCP1 RNF217 ACAA2 ITGB5 FNBP1 CREB3L2 PPID GTF2A1 AGO2 HAUS3 ST6GAL1 USP1 H2AC11 PPP3CA CROCC IER2 PJA2 H2AC14 CDK1 ITGB1BP1 IARS1 FOXN2 UST CENPF CEP55 TMEM184B PGM2 ATP8A1 RAB8A PSME4 PIK3C2B CHST15 MAP3K1 FAM8A1 CRTC3 PRC1 MARCKS ATXN1 DGKZ FOSL2 KIF15 PHACTR4 RBBP8 H3C12 HOMER2 CITED2 OTUD1 SPTBN1 ZNF800 DOCK8 GNAI1 CALU CCNJ MED13L PSMA4 CAMK2D ANKRD28 H4C9 SRGN TGFBR2 SATB1 RRAS2 LRRK1 BEND4 NDRG1 RNF135 MCM4 NCOA7 CPNE8 ZNF785 HEXIM1 ERI1 LPP PLEK SMC6 SIRT1 ELOVL6 TTC7A RAP2B MBP NAMPT MAD2L1 FAM78A RFTN1 NT5C2 PTPRC TIPARP DPYSL2 KLHL36 SERBP1 PRR14L CDKN1A FAM111A H2AC15 MBOAT1 PRSS12 ACSL3 RAB10 TOMM5 MEF2C TBC1D15 ARHGAP19 ARID1B YWHAE PSPH CCDC47 GJC1 PISD TWF1 HBP1 ATAD2 DGKD NAA16 ASAH1 FAM53B BCL2 HIVEP2 PLD1 ADPRM BTG3 PDS5A MCOLN2 GRID1 ANKRD44 PBK SLAIN1 RLIG1 H3C7 H2AC16 UHRF2 BHLHE41 EPB41L2 C9orf40 NDUFC1 DGKE MEAK7 MAML3 KHDC1 MED12L ADD3 MAP2K1 FADS2 SPRED1 CBLB ZCCHC2 HIPK2 TBC1D30 MTHFD1 FHIP2A EPS8 STAM RFX8 AIDA AMD1 CIB1 NR3C1 SMC2 BMP2K ITGAL PM20D2 FBXL17 SIPA1L3 DIDO1 RUNX2 EXO1 NEXN DONSON SOCS6 CDC25A EYA1 HLX ZMAT3 ORAI2 WEE1 CDCA4 PSIP1 CTTN HPS4 APBB2 PTK7 BCL11A POLD3 SNX25 PFKL SESTD1 H4C8 TAF1D SOX11 CACNB4 VCAN LRCH1 PLOD1 OGT SIAH1 POLR3K FOXO3 EGR1 PPP3R1 GNG2 SLC20A1 TPH2 RPS6KA3 PHF19 RBL1 SLFN11 DDX19B H4C4 CNKSR3 CACYBP ATOSA FAM81A PTPN4 SLAMF1 PAX6 AP5M1 VAT1L ITPRIPL1 PTPN13 C2orf69 ERG PSMA1 SWAP70 ABHD4 STK10 SKP1 H6PD VWA8 FBXL5 CNIH1 HOMER1 ASPM PTPN14 KDM4C PRKAR1A SLC1A4 CRTAP UGDH SLC35D1 PIK3R1 H1-2 SH2B3 LMNB1 TAF5L DST ORC3 PSMA6 CAT ITPR1 LRRC8D CGAS DESI2 TENM4 FURIN DENND3 SLC25A19 RFXAP RASSF3 FERMT2 SNX18 HACD2 ARL6IP6 CCT5 CORO1C KIF20B H3C2 MDGA2 ATP6V1C1 TRIM59 ZSCAN22 MSH2 UBXN4 RAB33B KIF23 XBP1 SUCO PLXDC2 RCC1 PRKAR2A GAS1 ATM ZNF736 LRIG1 RNF125 LRR1 CTH USP12 HNRNPF C18orf54 FRMD4B SAMHD1 SF3B3 PLK4 PRICKLE2 HK2 CFLAR PHGDH SUZ12 PSAT1 GPR183 UNG ITSN2 PSMB2 MPPED2 ROBO1 ZNF92 ARHGAP18 PLCG2 ATF7IP FAM120B GREM1 FNBP1L TBC1D1 HSPA1B DOCK11 BMF RDX PDXDC1 CDKN3 IRX5 CCT8 PLEKHO1 KLHL9 SSH2 FBXO5 ADAM10 ARHGAP15 CEP120 TJP2 KLHL11 SSB TFRC PNMA1 MANBA FOXP1 ABHD10 KIF16B ABCB10 FAM133B CREBZF CYRIA UGT3A2 ZNF398 ZNF76 ITGA2 FLI1 STK38 RFC4 PLXNC1 KLF6 N4BP2L1 SCML4 SLC7A11 PPP1R35 EVL ATAD5 WDR26 SPRY2 TESK1 MOB3A SLC27A2 OFD1 EZH2 HNRNPDL SAP30 DEPDC1B MRC2 MAPKAP1 IKZF2 MAN2A1 SMC4 AHCTF1 ZNF730 MSL2 ABLIM1 TAF5 PRDX1 VSIG10 APBB1IP KLHL24 SPATS2L EIF2AK3 SPRY4 GATC GLRX CLSTN1 RAD54B DEK ANO6 UBL3 SDCBP SQLE DAB2 DR1 PPTC7 HIPK3 SLC38A1 MTCL2 AK5 DLG1 MACROH2A1 HMCES GFOD1 SAMD4A CYP2R1 LRRC8C PTK2 MTDH ST3GAL1 CDC42EP3 CNBP MBNL3 SLC39A8 TBC1D8 ARHGDIB TNFAIP8 PCDHGC5 STARD9 ATP5IF1 TARS1 MTHFD2 ISL2 GNAQ SH3RF1 LHPP PTGR3 NOTCH2 CYFIP1 SOD2 TACC1 SLC17A5 ALDH3A2 FUT4 CELF2 STAMBPL1 ARSG ZFHX3 TBC1D7 SLC2A3 GALC ARHGAP11A PXK PARP16
Column: supp_gr.268490.120_Supplemental_Data_S4.xlsx-FFL_Quadrants-Unnamed_1
Caption: Supplemental Material

Genes (1073): MAN1A1 UBE2H IKBKE FSD2 MFAP3 HIP1 SLC36A4 NAGA SLC4A8 TMEM221 ERLIN2 PSMA3 ARPC5L TPM2 PDGFD SLC8A3 KLF5 SHB HCK PLEKHA6 TOB1 CEP97 SEMA4C LPIN2 AKR1B1 LAMA3 SIPA1L1 PCSK6 DPH6 GALNT6 SPC25 ANAPC11 ID2 MROH1 IRX3 DGKH PITPNM1 KIF21B METTL4 FXYD5 ANAPC7 CPT1A CBFA2T3 SSX2IP SOCS3 ARRDC2 GINS4 CAST JADE2 CABLES1 LILRB2 POLH TACC2 RMI1 BCKDK TCF4 H2BC9 FOXN3 IGFBP2 ULBP1 ZNF589 KPNA2 TTC28 ZNF287 TNK2 MAT2A NEU3 MYO7B EYA4 TCF7 KNDC1 WT1 AARS1 MIS12 GDPD5 HLA-DMA FCHO1 NANP KDM5C MCC ABCC10 CHST6 ZNF518B NMT2 H4C2 FBXO10 ATP6V0D1 DLGAP4 VWA5B2 LPAR1 DIPK1B DIMT1 PCCA TLR4 TMEM231 EFNA3 NBR1 RUSC1 SHFL ZDHHC14 CSRNP1 CEP295 C15orf62 TMEM38A ECT2 ZNF436 NLRC3 FMNL1 TP53INP2 TRPV2 NIBAN3 ATF3 TMEM44 RING1 CD300A POPDC1 ENOPH1 TRIM62 CCR7 CLN6 MAP10 NRF1 ZNF766 SOBP RPS3 ZW10 SKA1 HHAT TSC2 TCOF1 CD86 PIGO ERMP1 AMMECR1L EMP1 REPIN1 H2AC13 KBTBD11 TOM1 MYH10 F11R TRANK1 NCKAP5 CLMN NAB2 RCAN1 NDFIP1 KIAA1614 TRAPPC9 RORB TEX30 LRATD2 HGSNAT DLL1 ZBTB7B UBE2F DNMT3B TNFRSF13C ADAMTS1 SESN3 LIMK1 MAP2 STOX2 ULK1 KANK2 FAH LDLR PGAM5 XRCC3 GNG7 MCM3 CCR1 HLA-DMB PDE4A RPN1 CUL9 ZNF521 APOBR LCN8 SLCO4A1 GBGT1 HRH2 H1-4 YPEL2 CD180 EHD1 BAIAP2L1 BTBD9 RIPK1 MRI1 NUP35 NDUFAF3 NOS1AP FARP1 SH3PXD2B AP4S1 SYNPO2L RAP2C ALAS1 CEP41 TPP1 UBE4B RMND5B SREBF1 LDB1 DYNC1I2 WNT10B COL24A1 QSOX1 DENND2D CSPG4 ANGPT4 NOTCH1 ZNF684 CETN3 SLC37A2 GLO1 TLE3 NFATC4 MYRIP NCAPH CRK H4C1 SH3BP4 SHANK1 TRIM72 EEPD1 CPNE5 EIF4E2 CENPE ENO2 EIF4EBP1 TARS3 TERT ANO8 DLG5 S1PR2 TNFSF9 H4C6 NDUFS1 VAT1 CTC1 VLDLR ZNF354B TMEM263 CEMIP2 PAN3 BEND3 TRPM2 LYL1 AMOT MAPK1IP1L POU2AF1 CAMKK1 SETMAR MID2 VENTX NUCB2 GRINA DSTYK CCDC85C PDE4D WDR3 PDE8A H2BC11 MOCS1 ETFA XRCC2 SPTLC3 CORO1B PPP1R13B RNPS1 INKA2 MCAM CDCA5 BAZ2B R3HCC1L PYCARD NLRP12 CHPF2 GALNT10 LIMK2 DDR1 H1-3 TSLP CPNE2 UBE2T LY9 FMO4 TMEM68 ASNS DACT1 OSBPL2 SYNPO GTF2H3 ARHGEF1 OPHN1 CEBPG PLCH1 MAD2L2 CAMK4 ADCY7 CCNA1 MYLK3 PWWP2B QRSL1 SULF2 EXOC7 MTUS1 MSMO1 PIP5K1B CCDC88C SEMA7A ACAT2 PELI3 CLCN6 PYCR2 ATF5 SYTL3 GOT1 PCBD1 SPSB1 RAB39A SMARCD2 NT5DC3 ARRB2 MINK1 DYNC1I1 LRIG3 MTCL1 RASA2 FNDC3B MYOF ADGRD1 TIRAP HOXA6 GRAP2 CASP9 MDK FADS3 RASGRP2 MFSD6 H4C5 HEATR3 SYNRG ATP6AP1 PXN ATG4B AMN STAP1 NUMBL ADCY6 PITPNA CCDC69 PHPT1 FASN GABRA3 SYAP1 TEAD3 YPEL5 LBH NUP62 TMEM33 VPS41 PAM IQCE TREML2 SLC43A3 RBSN MTERF3 DHCR24 FIGNL1 GPRC5C CD300LF URB2 RHOBTB2 MNS1 INPPL1 KIAA0513 PIK3C3 THRA NUDCD2 NAALAD2 PGPEP1 LAIR1 PROX1 QSOX2 TAF4B MXRA7 KIAA0232 USP14 SCD H2BC13 UGT8 SLITRK4 OSER1 PLEKHG3 VASH2 ARMH1 TRIM14 UCP2 SGCB INTS10 TCTN1 ZDHHC23 ADNP HBS1L ZBED8 TBX18 ADARB1 INSIG1 H2AC4 SGSH TMEM14B TMCO4 FBXO25 FN3KRP SKOR1 TENM2 FANCA CCNF ZNF160 LFNG ELL3 NAV1 GBP2 BICD2 PDE1B SLC1A5 TPX2 SNAI3 UNC13B RGMB CEP126 FN1 AP1B1 ANTXR2 TCF25 SPIRE1 KDM3A GHITM MSI2 POLR1G LIPT2 KIAA1217 IFI30 B3GNT5 HYCC1 ZNF567 NIBAN1 MEGF9 H3C13 SLC6A6 PCDHGA11 MAP3K9 IREB2 INKA1 PLEKHA8 IGLL1 SLC12A7 LCP2 ANGPTL6 RABEP2 NRXN3 SLC26A9 ZBTB20 SDC2 SHMT2 CYFIP2 NOL4L AGRN TIMM44 MRPL57 MACC1 E2F6 NARF UNKL TMEM204 SLC9A7 PPP1R14C ARAP2 KIF2C ATP10A LMBR1 ELAPOR2 ZNF280B H1-5 GTF2IRD1 RXRA NEDD9 EPHA4 ST3GAL4 DEPDC1 NCAPD2 ERBB2 RCAN3 EPHA3 SNX10 TRAP1 RGS16 PGM2L1 BAZ2A STX1A ZNF28 ITGA11 TRHDE TSGA10 AUNIP PRR5L C14orf119 SNAPC3 DLX1 YWHAH STOX1 GGA1 TNFRSF1B NUFIP1 ESCO2 DYNC1LI2 CARS1 ABCD2 IGSF3 TPP2 MXD3 VEGFC CXXC1 LILRA2 TSC22D3 DNASE2 ZNF530 TXLNB CAP1 PLAUR KIF26B IL9R EEF1E1 ANPEP SAMD12 SLC25A25 AACS DNAAF9 SLC43A2 RCBTB1 LYST SNX8 PLOD2 SPIB SYVN1 WDTC1 VAMP1 ZBTB1 SAMD4B FPGS SYTL2 MT1F GOLGA1 ATG9A DOCK5 PPARD KCNK10 C5orf15 TRIB1 SCN5A CPAP RTKN DAGLB ANKRD33B CLCF1 CAPG HIVEP1 AMZ1 PLCXD1 FGF9 CCN2 ADCY3 PITPNM2 ZNF69 NRBP1 ZSWIM8 CYLD RAB23 SYNGR1 KIFC3 SH3TC1 PDXK PIF1 DBNL LARS1 ZNF845 NR4A1 SNX9 GTF2IRD2 PIM2 C21orf58 HSP90AA1 GPR180 VNN2 THOC3 UNC119B CHST12 SLC2A11 ZNF615 PRSS57 PIK3R2 TTYH3 H4C13 CSF1R PTPRJ RMC1 DIAPH3 FCRLB PPFIA1 MPZL3 USP28 PYCR1 GRAMD4 PLA2G15 SIPA1L2 H2AZ2 SQSTM1 ZEB2 UBFD1 SPON2 PDIA4 PPM1E SEC14L1 ZNF155 BTG2 CREBRF HS3ST3B1 P2RX1 ZNF318 SHCBP1 KIF14 DRC8 GLIPR1 SIT1 TFAP2A TANGO2 GAMT ABTB2 ESF1 HACD1 SBK1 NLE1 SLC22A23 SORBS1 DNAJC22 DENND1A LY86 CEP152 PPM1H NATD1 ULK2 GNA11 RNF152 RNF24 CLCN7 PTPN22 RAB3D NUDT16L1 YPEL3 TTK ZNF485 ZDHHC8 ID1 CLDN12 C12orf75 EFR3B NDUFV1 PXYLP1 RNASEH2A PDK1 SORL1 SPAG8 DHX35 SACK1D MBD6 KCNK5 OGG1 SLC37A1 PMAIP1 SLFN12 PFN2 LRP10 NARS1 HOXC4 TMEM97 CHEK2 ZNF783 NFIA MALT1 TRPT1 NPC1 MTHFR MICAL2 PI4K2B SLC7A2 FTO BAG4 ARHGEF26 MMAB RAB40B MYO1G SLC30A4 ASB2 MXRA8 LGI2 TTC9 GRPEL2 MIEF2 PHF11 FANCG LIMCH1 SLC36A1 ZCWPW1 GPR84 HMGA2 ZNF93 RCCD1 HLTF MSL1 TBC1D10C TYSND1 SEL1L3 GLYR1 ATP1A1 SORBS2 MXD1 DTX4 ZNF652 CLCC1 PAXIP1 TCF7L2 CCSER2 MPEG1 ACVR2B MYO3A SIRPA KIF1B SLC48A1 PRXL2C SLC7A1 MXI1 PBXIP1 ARID3B KNSTRN ERF ZNF792 INPP5B POLR1E SESN2 LONRF1 TCAF2 SLC2A14 VDR CD6 FRMPD1 TSC1 TLE1 RASAL2 SOX5 ABCA1 ZNF608 DNAH1 CACFD1 SINHCAF SLC22A16 JDP2 TLCD3A FXR1 FAM111B CGN WIPI1 WDR89 ERCC6 MATCAP1 IPCEF1 ASAP1 TYMS TAGAP SLC30A1 ADAM28 YARS1 MTMR1 HIC1 ADD2 SSUH2 SMAD7 RNF150 VAV2 GRIP1 BTBD2 ANKRD13A TLR1 CD79B HLA-E SUSD1 HERC1 CYBC1 SH3GLB2 SPINT1 H3C1 HS6ST1 ENOX1 RALGPS1 INHBE SVIL TMC8 ABR PDSS1 MX2 CALCOCO1 ADAMTS10 AP5B1 TRIP13 MOAP1 GPR85 DGLUCY BHLHE40 CEBPB ZMYM3 SCG2 CMPK2 DEF6 TALDO1 APH1B ROR1 MAST4 TNFAIP2 BORA NINJ1 PC MGRN1 NRIP1 RAN ZKSCAN2 TCF3 LAP3 KRTAP5-9 CAMK2G SPEF2 H2AC12 TRIP10 SPTBN2 MBTPS1 WDR7 ZBTB24 H3C8 GARRE1 TGM5 GADD45B C10orf71 PXDN STX6 RRAGD TBL1X RNF121 PLBD2 IQGAP3 IL21R KCNMA1 CRMP1 KCNA3 SMOX NTN1 ZNF22 TXLNG VAV3 RAB37 S100A4 CYTH4 ABTB1 H4C3 PPP1R9A JPH2 RAPGEF3 NFE2 NFKBIA MYO1D LPCAT1 PTPRM TP53I11 FBXL3 SLC29A1 PSRC1 ABAT NUB1 NADSYN1 CDS2 POLI MFHAS1 RALGAPA2 TIPIN ADRB2 SEMA4D ELK3 INPP4A P2RY10 SMAD3 RASA3 RASAL3 ATP6V1A LGR6 GGA2 MZF1 ZNF827 ICMT HAUS4 TMEM119 ZBTB6 SCML1 GSAP MS4A1 ZNF703 ZNF468 MID1 SPOPL RCN1 ZNF442 KATNIP STON1 PLAU SPNS3 NAA40 KBTBD8 FBXL20 RPL9 GSDME NELL1 COCH ACOX3 OGFRL1 IDE MCM2 APOBEC3D NOL3 DLL4 PRDM11 ZNF439 EHBP1L1 EFCAB13 USF1 EGR3 TCP11L2 FADS1 VPS8 LYAR NUDT16 TNFAIP3 MYOM1 ELMO1 PLEKHA1 FSTL3 UNC79 PCK2 GNL1 KIF18B GFI1 INPP5A PLIN2 LGALS9 KIF18A TNS3 SLC16A2 TEAD4 ECHS1 PPAT DNAJB2 HECTD4 AHI1 SNTB2 PRKCH CBX8 XAF1 ALDH5A1 ABTB3 PIGW TARBP1 SEC61A2 EIF2S2 SLC12A9 CTSD REEP5 SAT1 TNFRSF9 BMP4 CHPF RIN3 NLGN4X LANCL2 APOOL NET1 PHLDB2 RUNX3 GYG1 L3MBTL4 CATSPERG IQSEC1 NEIL3 FMOD HPDL RAPH1 SHROOM1 CD99 SERPINH1 SVIP EFNB1 IL1RN ALDH7A1 CCT7 NRP2 ARAP1 ITGA9 ENGASE ADA SDK1 POP7 PINLYP ZNF239 ANK3 DAB2IP PLXND1 ADGRB2 ZAP70 ORMDL3 GPR107 RFC2 CCSER1 CHD3 RMDN2 TMEM63A RAP1GAP2 PRKCA CHAC1 RAB3GAP1 DNAJC19 CFAP251 RGS3 DAAM1 AKT2 HSPG2 SLC6A9 PSMB9 GINS3 DSN1 ADPGK L3MBTL1 BCR RBMS1 FAM219A WSB2 FDPS DNAH7 CPEB4 DCAF16 DGKI H2AC21 MAGI1 CEP295NL LEPROT NR2C2AP KDM1B PHACTR1 NIBAN2 GNAZ ETV7 RPS3A EDIL3 TLR10 PAG1 WLS KCNG1
Column: supp_gr.268490.120_Supplemental_Data_S4.xlsx-FFL_Quadrants-Unnamed_10
Caption: Supplemental Material

Genes (503): PSME3IP1 PPP1R2 IARS2 SPTBN1 ARL6IP1 ZBTB1 ZBTB10 MAP3K8 PPP1R15A NDUFB10 FXYD5 ELOVL1 LONRF1 PSMD6 STX16 PSMD4 PPTC7 SCAMP3 S100A4 MAPRE2 RBPJ TFDP1 RNASEH2C YPEL5 SNAPIN BRIX1 IKZF1 SCCPDH TMEM14B TFRC HLA-B ASF1A RSU1 ATP6AP1 PDCD2 TPP2 DNAJB1 HECA RNMT BNIP3L RAD23B CCT5 TAF1D JUN LAPTM5 RAB8B PCBD1 NFKB1 GTF3A RPS6 ATP2C1 COMMD6 EIF4EBP1 RNPS1 CD55 TGFBR2 TALDO1 DNAJA1 AMD1 MAN1A1 VAMP8 CBFB LATS1 TSC22D3 PPP1CC FXR1 CELF2 XPO1 PFDN5 GNAS LDHA CMTM7 RAD21 IGFBP7 RASGEF1B RRAGB OGA IARS1 TUBA1B C5orf15 XBP1 BNIP2 SRGN ZBTB35 SEC62 PIGG HLA-A LMBRD1 CLINT1 C14orf119 S100A11 ATP5IF1 YWHAZ SIRT1 NRM MYB H2AZ1 EEF1B2 HLA-DMA TRIM22 USP14 CCNB1IP1 NRBF2 ZNF274 ATP6V1E1 EIF2S2 PKD2 AFF3 ANP32B PSIP1 UBE2J1 PSMA4 PSME4 CGGBP1 CNOT8 SMARCA2 TBC1D15 CLK1 PMAIP1 BTG1 GNB4 ADO BBLN PCGF5 HDAC3 PFN1 WTAP ELF1 PYCARD PARP14 FLT3 CORO1C FNIP1 HDDC2 SATB1 BLVRB SOD1 SDCCAG8 SFPQ PPP3CA RANBP9 EIF4A2 MFSD1 JUNB DYNLL1 HHEX KLHL5 RPS3A ETFA ABHD10 ZFAND6 ETHE1 MAPK1IP1L SLC38A2 OAZ1 PSMA6 OCIAD1 DPYSL2 ACAA2 TRA2B PPIA PITRM1 CTR9 IFT57 HMGB2 SH2B3 UBA3 CAP1 HERPUD1 MOAP1 FOXO3 PAN3 MANBA TPP1 ERP29 RPAIN SLBP EWSR1 RAN MLF2 FNBP1 CXCR4 PSMD14 PSMB4 BUB3 NARS1 CSDE1 ZC3HAV1 RSL24D1 ARL8B ERG RCOR3 ELMO1 SRSF7 HBP1 STT3B ITGB1BP1 EEF2 INTS10 BTG2 BCL2L13 ANXA7 RNASEH2B CDS2 JMJD1C FOS ENOPH1 H2BC12 PAICS PABPC4 PSMA1 SYAP1 KIF5B CREB1 PHF20 MARCKS CD69 UBE2G1 CRBN TXNL1 ANKRD28 CDKN2AIP GLA SLC20A1 ATP5MC3 UBQLN1 APRT NRIP1 PDCD6 HSPA8 ANAPC13 PSMB7 MYLIP C1orf162 OGFRL1 CHD1L SNX5 SAT1 YRDC PSMA3 PPWD1 C1QBP SPCS2 PRPS1 MIER1 GLT8D1 ERI3 ATP5MK TMEM70 PELI2 H2AZ2 HMGN2 KPNA2 EEF1A1 MED30 CNST FOXP1 MACROH2A1 PCMT1 CD47 CNOT1 TMEM18 CD58 MBNL1 UBC TARBP1 PGD ECHS1 HLA-E ID2 RUNX1 AP4B1 CD59 FLI1 PPIL3 ARL6IP5 PPA2 TMED10 TOP2B PSME1 EVI2B ATF4 RAB6A RAB10 DIP2B RPN1 RNF139 EIF1 RSL1D1 NFKBIA STX8 TMEM11 MEAF6 JAGN1 YWHAE SSU72 CAT TIMP1 KLF6 SNAP23 MEF2C PSMC2 GPX1 GLRX MCL1 ATP6V0E1 PSMD12 SRSF2 ARF6 CTCF OSBPL9 ATAD2 BLOC1S2 DUSP6 H2AC6 LEPROT SINHCAF MTF2 VCP DCTN6 RBMX TRIAP1 HSPD1 PRKAR1A KBTBD2 HK2 NAMPT ASAH1 SDCBP YY1 SSBP2 EMB PCMTD2 TMEM109 DAD1 LAPTM4A GNAQ PSMD7 CIB1 PIP4K2A CALM2 ZCCHC17 SERINC1 P2RX1 PPP1R15B PRDX1 UBR7 MAPK14 MCM3 DECR1 PSMA5 RPL32 DEK ZMYM3 FKBP3 UHRF2 RAP2C DUT GLO1 CD63 TYMS HIPK3 DYRK1A RFC4 RPL6 PIN1 CD164 GHITM DR1 CLIC4 TSC22D2 RBM3 REX1BD SKP1 SUZ12 BCL11A CCT7 ANKRD13A NIT2 RFTN1 FYTTD1 TOB1 ALG13 ARPC5L CHMP1B DONSON CKAP2 PPP2R5C ETV6 NDUFAF3 TOMM5 SPAG7 SS18 SERBP1 FOXN3 VAV3 JUND CPT1A SLC25A5 OGT RPL12 FBXW11 ARL6IP6 DDX59 LSM2 ISCU SYNGR1 LCP1 ARRDC3 CACYBP DBF4 IDS PDS5A TAF7 IER2 CCT8 PTPRC RHOB RPL29 EZH2 MSH6 MAPK8 EGR1 ARHGDIB HNRNPF PSMB1 EAF2 RNF5 UBE2L6 REEP5 CNBP GOLPH3 H2BC21 CD83 API5 CITED2 HSP90AA1 TIPARP LPAR6 TACC1 UBXN4 EIF4E2 CBX3 SPIN4 MRPS25 C11orf21 NUCB2 SMARCE1 LMO2 MRPL18 RAB3GAP1 RPL10A LAMP2 FTL TCP1 N4BP2L1 RPS3 IRF2BP2 RRP1B PMF1 PIGC PSMB2 TMEM87A NPC2 SSB HINT3 USP12 PPP2R5A UBXN1 TRIB1 TMEM69 DDAH2 PHACTR1 CHMP5 NUDCD2 COMMD9 REPIN1 ARHGEF6 SERP1 SLC39A8 USP1 RPL9 STX10 CD37 NOP56 WDR26 CEBPG GMFG PSMB3 ADD3 PLIN2 LPIN2 ZFP36L2 MTDH SLC25A20 BUD31 TUBB SLC2A3 BID NPEPPS EBP PSMB5 MKRN1
Column: supp_gr.268490.120_Supplemental_Data_S2.xlsx-Supplementary_Data_2-Unnamed_1
Caption: Supplemental Material

Genes (1300): DIS3L ADAT2 PHF10 KIF18B ZEB2 FN3KRP UBAC2 ELK3 CALCOCO1 FEN1 PDIA4 ATP11C RBBP8 ERLIN2 PLEKHB2 SMAP2 MSI2 TRMT1 TLR1 HAPSTR1 TSPAN14 HBS1L ARAP2 GBA1 DHFR DLGAP5 CANT1 MRPL24 IRGQ BTBD7 E2F8 CDT1 PPIP5K2 NUP62 PRKAR2B FGD3 PIBF1 LYL1 ZBTB34 CHD3 HSH2D EZR RANGRF HPS4 TMX4 SAP30 EIF4G3 CSTF1 SPRY2 OXA1L TCOF1 DCLRE1C ATP13A3 UNG TULP4 TAX1BP1 TPD52 TRIM24 DIAPH3 PDK1 RREB1 C9orf78 TRIP13 CDYL TRAPPC2 PIK3R1 ABCB10 PTGR3 BIRC3 FPGS CDCA4 MSL1 RAP2A ZBTB25 CELF1 SYNRG ANLN USP3 SLC23A2 CD2BP2 GMNN SLC25A30 SH3TC1 PHC2 RPP30 TRAP1 NBN NKTR ORMDL2 PISD ZNHIT6 GZF1 SMC4 ENTREP3 TOP2A FANCF PLCG2 NDUFS1 PSMC3 HMMR VPS26B RAP2B PPP1R3E PSEN1 GOT1 STAT2 GABPB1 LEMD3 CTBS SLC37A1 ZBTB43 FBXL5 ZNF800 PRC1 FUT8 ATF6 GLRX3 LIX1L FANCG MRTFA PDE7A CYBC1 SCAND1 MAML3 JAK2 ESCO2 PNPT1 PEPD AGTRAP SMARCD1 GLMN CRKL NCKAP1L MAPKAPK2 CRIM1 CMPK2 DOCK10 NPRL2 DUSP7 INSIG1 ABHD12 TMEM50B RHBDD1 CEP76 MDK SELPLG ZBTB24 STK35 FNBP1L AP1B1 RNF38 SGTB SLC43A3 PRPF4 RBM28 HAUS3 MAP3K7 INPP5F BAZ1B IMP3 PLAGL2 HPCAL1 ARHGAP19 INTS9 DMAC2L FAM91A1 PIM2 MAPKAP1 FOXJ3 REV3L FAM120B ADA DIPK1B CDK6 SLC61A1 EVL TRPV2 RUSC1 ECPAS CAMK2G EEF1E1 SOS1 IFT74 ZKSCAN1 PLK1 WDR27 SERINC5 SORL1 CLEC2D TCF3 NUDT16L1 SPG21 KIF4A GNG7 NFATC2 AMMECR1L PRR3 ATAD1 MAT2A NEK6 ZNF202 CIRBP FEM1B PM20D2 MRPL17 MEF2D CREBZF TRNAU1AP TCTA ANKRD11 CAD ABCB7 GYPC SLC25A11 PARP4 ZNF766 BLCAP PER2 MEX3C DEPDC1 ST6GAL1 TXLNG WARS2 ISOC2 PLXNC1 PNMA1 MCM9 EDEM1 PHB1 ZNF22 GNG2 ALDH16A1 GALT BPTF CTDSP1 C20orf96 AAK1 ARHGEF40 LRRC8D NEK2 UBE4B RCN1 LIMK2 FAM20B LPP ABCC1 SLC30A9 MID1IP1 SMPD4 GALNT7 ZNF689 NUP35 CSNK1G3 STIM2 CHEK2 MTHFD2 CILK1 NCOR1 INTS6 SPIN1 ARAF AURKB SESN3 RIMKLB MLX GTF2I IL6ST PARVB ZNF331 CDCA5 LRRC8C PAG1 PEX6 PPCDC TMEM64 DHX35 MAD2L2 FAM117A ATG4B PHTF1 HMGCS1 KDM3A RMC1 HSPBP1 TTC31 ZCCHC7 NSUN6 AHCTF1 SOD2 TARS1 RAB5B DPAGT1 IQGAP3 RAB33B ACTR3 CDC25A ACO2 ATM TCF12 FBXO11 PGGT1B CD96 PDE3B GM2A BICD2 FHOD1 DYRK2 DNAJC9 ENTR1 FMNL1 STAM LAMP1 MTHFD1L FASTKD3 FASTKD4 PSPC1 TBC1D1 ARID2 IFI6 CCDC69 FYN PIM3 COCH IKBKE ZNF586 ZNF304 SERINC3 NRAS LDAF1 CDKN2C NCAPH PLEK SS18L1 DCLRE1B TM9SF4 WSB2 NSMAF SKA1 ETFB BAZ2B OFD1 MACO1 DOCK8 CTSD PLEKHO1 CENPL TRIP4 ERAP1 SLC1A4 MSL2 AK3 EGLN1 TSEN54 DNAJC10 SH3KBP1 NCAPD3 POU2F1 FASTKD5 NUP210 SEC14L1 NFKBIE ZFX ACBD5 CEP68 CHSY1 UQCRC2 SPC25 CABLES2 LCOR HDAC6 RPS6KA3 SLC25A24 ANTXR2 SLC29A1 ING5 TFDP2 MBP CAPG RAB22A PHGDH TRAFD1 WDR59 BTG3 STAM2 CDCA8 FAM13B CDK13 FTSJ3 KDM4C GSTM4 TGIF1 B3GALNT2 TRIM59 NSFL1C ACSL3 CKAP5 SYVN1 PPIL1 NBAS PPHLN1 PLEKHJ1 CASP7 SENP7 SMC2 FDPS TATDN1 OGDH ZNF92 CD38 STK10 NAA35 DAXX SLC43A1 TCF19 ZNF468 SDR39U1 BCR MBNL3 PLIN3 BRWD3 ATP6V1C1 ESPL1 LARP1 VAT1 ZSWIM6 MGAT5 ZNF875 TAF5 ECT2 LGALS8 EHD1 PPP6R2 PDXDC1 SLC75A1 NEIL3 EXOSC5 NR2C2 ALAS1 DYNC1I2 ADRM1 KAT2A RCCD1 MKI67 DEPDC1B NUB1 GTF2H3 BBX PARP16 FOXK2 MFAP1 PYROXD1 MKNK2 SIAH2 RPS19BP1 MAD2L1 UCK2 CWC27 KIAA0232 MIS12 PBX3 YTHDC2 AMMECR1 ZNF776 PTGER4 KCTD3 PTPN18 BARD1 ATP6V1A EIF4EBP3 RHOBTB3 ASNS PHF19 RPRD2 RASGRP2 RUVBL1 DRC8 APOOL ZNF574 EMP1 CDR2 MEPCE MRPL45 RPUSD3 SPG11 GEMIN4 DLG1 AKAP1 GLCCI1 MMAB PIK3CG P4HA1 DAGLB TACC3 ATAT1 VKORC1L1 CIP2A MR1 MAPKAPK5 CCNF AFF1 ACTR1A CDCA3 ASF1B TCF25 HEXIM1 CCNA2 PSMD11 FASTKD2 PTBP1 ZCCHC8 WEE1 MPHOSPH9 PXK HMG20A PRDX2 CYLD TRIM26 UBE3C MTMR1 HS2ST1 PATZ1 FOXN2 SAMD9L ERMP1 SLC5A3 SNX18 ALDOA ZNF518B TMEM97 IRF1 DIAPH1 KLHL15 CASP8 RHBDD2 LNPEP ARHGAP27 PFKL SIRAL2 PTPN22 PRMT5 GFI1 PSMB9 HLTF SNRNP25 BCL2 AARS1 CDC20 FAM120A IGF1R SFT2D2 DNAJB9 CENPA FAM120AOS TAF1 HTRA2 PJA2 AKR1A1 TNKS MPRIP CLEC2B ARRB2 ACTN1 SLC25A26 SIK1 PRKCD CLASP2 FRMD4B SSH2 SPNS3 SLC48A1 GPI LRCH3 CREB3L2 RBL1 TMEM65 CALU POLI TAPT1 ZNRF2 SLC1A5 AAGAB HAUS4 UBASH3B PTP4A2 OSBPL2 CYB5R4 FAM111A TMLHE TNRC6B PSMD3 MAP3K1 TPX2 RSPRY1 SRPK1 CXXC1 SLC12A2 KRCC1 LCP2 MTM1 PELI1 ANKRD13D FCHSD2 BAG4 SLFN11 REEP4 PHF2 RNFT1 LARP1B YPEL3 FBXO45 INPP5A ACOX1 PDP1 PRCP ZNF367 ANAPC7 C12orf75 CFLAR ANAPC11 MTHFD1 WDR6 RASSF5 KMT2A CKS2 CYP2R1 AKR1B1 RANGAP1 EXOC4 MICAL1 NUSAP1 LASP1 PTPRE ZNF280C KLHL9 PGM2L1 HIRIP3 SHKBP1 NGLY1 RASSF3 VPS13C CENPF APBB1IP ZNF148 UBL3 CEP78 LPXN KIF23 ZNF557 BCKDK ZNF33A LARS1 CAMK1D UNC119B MLEC FUCA1 GALNT2 ZNF496 CAPNS1 GRB10 TBC1D20 ANXA1 MYC HYCC1 SUPT3H DDX52 BYSL LGALS3BP C2orf69 APOL2 ARHGAP11B UHRF1 BSG TCF4 PPFIA1 MGAT4A PIK3C3 SAP30L GRAMD4 MXI1 SVIL SP100 SSX2IP CTBP1 RASSF1 KBTBD11 EVI2A WDR77 GTF2A1 TBC1D7 ASPM HELQ TMEM106C ORC3 SLC9A7 ATAD5 U2AF1L4 STX6 KDM5B RUFY1 ADAM10 FIG4 TARS3 PHKB ZNF134 TET2 ATP6V1H ACADVL GCDH RNASEH2A ARHGAP25 TTC39C VTI1A TTC3 NDUFA10 DUSP28 SPICE1 HERC1 MARS2 JOSD1 CHST11 NHERF1 PPP2R5D CCDC117 MON2 GLB1 CCNY WBP2 PRKAR2A KIF2C CIITA UBA7 ELF4 H2AX ICMT PARP15 GBA2 SKP2 NARF ZNF652 MRRF FLII GINS3 ATP2B1 QRSL1 PTTG1 NFATC2IP ATP8A1 TRAPPC6A TOB2 NCAPG ITFG1 C6orf120 GNS TENT5C HSPA4 SOCS6 UBE2H LHPP TRANK1 NDC80 DYNC1LI2 URM1 ALG2 WDR48 TBCC TUBGCP5 PHLPP1 WIPI2 ABCA1 MEF2A TMCC1 KIF14 SIN3A ZKSCAN5 RCBTB1 NDFIP1 GINS1 RING1 HJURP PDPR ARPC1A DIDO1 PARP9 TTC7A ZCCHC3 SQLE SACK1D NAPA SAE1 ZNF395 AGFG1 ZC3H4 UCKL1 NAGA R3HDM1 RRAGD SETMAR CCDC85B SPEN ASCC1 DENND2D CTSO PDCD7 SWAP70 PCF11 ARNT RPL17 NAA40 SF3B3 LILRA2 PBXIP1 NCK1 FHIP2A EPRS1 ZNF281 CDKN2D ATP6V0D1 SLC35A5 XPNPEP1 SPATS2 INPP5K SIGMAR1 DEF6 HAGH DOCK11 RFC2 KATNAL1 RBMS1 VPS41 SLC12A7 BCAP29 DAP3 MARVELD1 FADS1 REEP3 EDC3 ZBTB26 CYTH3 SLC3A2 CEP120 DCAF16 CDK14 TMEM33 ADNP2 ACER3 TTK PLK4 GADD45B COMMD4 FAM8A1 INVS CDCA2 CPAP MRPL44 ATPAF2 C12orf57 ADCK2 PLAA WRN SCARB2 SHCBP1 CDKN1A BTBD6 POLR3D DGLUCY NR4A2 FERMT3 PDE8A ITSN2 PHF7 ST3GAL1 DDIT4 RUNX3 NLRC3 HADH GGA3 ZNF292 CPNE2 YDJC PDSS1 RNF24 ADIPOR2 SIPA1 RNPEP ZNF12 MACIR FHL1 SREBF2 DIPK2A RNF122 DICER1 PSMC6 SMC6 IRS2 SIAH1 PDZD8 CCDC88C ATP1A1 NUDT4 NMT1 PLAUR GCC1 TBK1 TMED3 MED13L PDE4D TAOK1 KIF18A CCDC93 PSMD2 CSRNP1 VPS13A NKIRAS2 CASP3 POLR1C TNFAIP3 SMARCD2 PHIP POLR2D WDR5 PPID ELK4 GSR MED12 AURKA ESF1 HAX1 DDI2 AFF4 GGA2 RECK ZNF75D CRK BIRC5 ARHGAP11A C21orf58 LARP4B USP28 DGKE KIF15 FOSL2 NET1 TGFBR1 SEC31A NT5DC2 HSDL1 ASAP1 EIF2AK3 CXXC5 THAP11 CDKN3 PCYT1A ITGA6 TRIM27 TEX264 LRRC8B ODF2L SPN QKI KIFC1 MICB RAD54B WIPF1 KDM6A ARRDC2 E2F2 IQSEC1 HYAL3 NSUN5 ZNF614 EXO1 MAP2K1 MRPS6 CCDC91 PGAM5 ZNF551 ETS2 CBFA2T3 ANXA5 BCAT1 TRMT2A XPOT WDFY1 AGPAT1 LAT2 ANKRD49 ERI1 MFHAS1 ZBTB5 ATP2B4 YWHAH LDB1 KIF20A SKA3 NFE2L1 DDB2 TROAP LYAR UBE4A ZNF639 PEX1 ANKLE1 CALCOCO2 RFC5 PHACTR4 UCP2 IP6K1 VEZT PCCB LGALS9 TDRD3 NBR1 TNFRSF21 IDH3G NCAPD2 RNF135 IRF2 MBTPS1 SAV1 ITGB2 CAST SHMT2 NCSTN KDM1B DNMT3B NPLOC4 NIPSNAP3B KLHL24 PYGO2 RIGI BLTP3A CLTC ST8SIA4 KDM5A CDKN1B NINJ1 PGLS VCL FARSA STAT1 PTGES2 KDM2A XRCC2 CASP6 PRKX BRIP1 GCNT1 PPP3CC CCDC47 ME2 CTSC FAM107B PIGB FUT4 DHDDS PSMD1 MAP4K4 ANAPC5 PPIF TWF1 TSC1 ATF3 MELK TMEM185B GANC AGBL5 PRR11 ADAT1 RCC1 TRAF3IP3 NAGK ZNF263 ARID5B RFXAP ARHGAP15 TIMM44 CRTAP SPOPL PSPH VPS8 KIF20B LAP3 WNK1 NIT1 RCBTB2 ANKRD27 MEX3B ANO6 ARHGAP12 CRELD2 ATRX NR3C1 ACSL4 MBD4 TAF4B PIAS2 MTMR10 DENND5A ADPGK SLC38A1 GLIPR1 ATP2A3 ARL4C MXD1 SSRP1 ARID1B ITPR1 CLSTN1 RASA2 MYD88 CCNJ KIF11 RRP8 DEDD2 BRD2 LRCH1 CBLB ENC1 LIG4 CDK1 ZNF511 RABL3 PSMC4 SMCHD1 RRM2 NFYC IREB2 GOLGA1 SPRING1 TUT4 TIFA NAA16 GADD45GIP1 PEX2 HSD17B4 RNF220 RSBN1L B4GALT1 TFB2M TWSG1 GOSR1 FBXL20 ABL1 AMPD3 SEC61A2 TP53INP1 MAN2A1 NRBP1 CEP97 ZNF654 MXD3 TIPIN ZNF700 NCK2 CD81 CDC25B PI4K2B IRAG2 APLP2 ETAA1 RNF144A SLC12A6 ZNF143 ADAM17 ADNP RNF125 B3GNT2 DGKD PABPN1 SYK PHF11 METAP1 UBE2F ZNF791 MCM2 NFATC3 DBNL GTSE1 NUP50 CEP152 TMBIM4 DSCC1 SMAD4 IRAK3 SLC7A1 PHPT1 SENP6 PIP4K2B HBEGF IDE CD109 YARS1 PSMD13 SEC23B ZDHHC16 EIF1AD DDX19B FRAT2 ABHD15 POLD3 FBXO5 TMC8 ESYT1 CCND3 NANS UBR3 STIL UBE2T ACAT2 ARB2A SEPHS2 PAM CCNB2 REL CSNK1E ZNF124 GUCY1A1 FXN PTPN6 SH3RF1 MSH2 MALT1 UBFD1 CYB5R1 RAB8A SLC15A2 TBPL1 NFE2 CYFIP2 NFIL3 ARFGEF2 NDUFV1 FAR2 GAPVD1 ITPKB GALC PHF20L1 RDX ZFAND2B VAMP3 PITPNA TAGAP CCNB1 LAIR1 STK38 GBP3 NAPB FAM193B TNFAIP8 MCM4 GOLM2 PFKP PGM2 NIN PGM1 PPAT BICD1 FBXO30 NOP16 FAIM RACGAP1 NFYA POLR1E RAVER2 AHI1 TNFRSF1A XYLT1 UBE2C RCAN3 SESTD1 FBXL3 TMEM62 CEP55 PLEKHA2 SLC2A1 FECH EEF2K ATF7IP NCOA7 DCK TSPAN32 ZW10 LMNB1 HDAC8 SPAG5 TNFAIP2 BCL7A NOTCH1 DDX24 PYCR2 GPATCH2 UVRAG MAP3K5 FBXW7 SUSD1 LSG1 CTSB OTUD1 SEMA4D IGLL1
Column: supp_gr.268490.120_Supplemental_Data_S2.xlsx-Supplementary_Data_2-Unnamed_3
Caption: Supplemental Material

Paper: PMC8256865 (part 1 of 2)
